Source: Rummagene, which extracts columns of genes from supplementary tables. Genes are given as human symbols even where the study used another organism, and not in the table's order.

Genes (6): BRCA1, CCND2, CDKN2A, GSTP1, MGMT, PTEN
Column: ol-12-06-5145.nxml--Genes; ol-12-06-5145.nxml--Gene
Caption: The sensitivity and specificity of each gene in distinguishing BC was calculated (**Table III**)  Diagnostic performance of candidate genesBRCA1GSTP1P16INK4AMGMTPTENRARβ2CCND2

Paper: PMC5228392
